Paper: PMC11822634
Gene lists read by software from the paper's tables and supplementary files (Rummagene). Names were converted to human gene symbols, whatever the organism studied; row order is not kept.

Column: ACEL-24-e14384.nxml-TABLE_2-Gene
Genes (5): GAPDH, MYC, CCND1, CEACAM1, AXIN2
